Paper: PMC11109217 (part 1 of 2)
Gene lists read by software from the paper's tables and supplementary files (Rummagene). Names were converted to human gene symbols, whatever the organism studied; row order is not kept.

Column: 41420_2024_2017_MOESM1_ESM.docx-1-Unnamed_0
Genes (8): GAPDH, GDF15, GDI2, MTHFD2, RPL30, RPL39, S100A14, TAF2

Column: 41420_2024_2017_MOESM3_ESM.xlsx-Fig_3A-Unnamed_3
Genes (1214): AAGAB, AARS1, AASDH, ABHD17B, ABL1, ABL2, ABR, ABRAXAS2, ACAP2, ACIN1, ACO2, ACP2, ACSL3, ACTG1, ACTN1, ACTR3, ACTR8, ACYP2, ADAT2, ADK, ADM, ADPRS, ADSL, AFF1, AFF4, AFG2B, AHNAK2, AIMP2, AKIRIN2, AKR1A1, ALG2, ALG3, ALKBH3, AMD1, AMZ2, ANAPC16, ANKRD10, ANKRD13A, ANKRD13C, ANKRD17, ANKRD24, ANKRD40, ANO6, ANP32A, ANP32E, ANXA3, ANXA5, API5, APLP2, APRT, ARF4, ARF6, ARHGAP29, ARHGDIA, ARID1A, ARID4B, ARL14EP, ARL4A, ARL5A, ARMC5, ARRDC2, ASH2L, ASXL2, ATAD2B, ATAD3B, ATE1, ATF3, ATF4, ATF7IP2, ATG12, ATG4D, ATP1B3, ATP2C1, ATP5MC2, ATP5MF-PTCD1, ATP5MJ, ATP6V0C, ATP6V1G1, ATP8A1, ATRN, ATXN2, ATXN7L2, AUP1, AZIN1, BAG3, BAIAP2, BCAT2, BCCIP, BCL2L11, BCL2L13, BCOR, BEX2, BFAR, BLOC1S2, BLOC1S6, BLTP3B, BOLA3, BPNT2, BPTF, BRD2, BRIX1, BSG, BTF3, BTG1, BTG2, BUD31, BZW2, C11orf24, C18orf21, C19orf12, C19orf81, C1orf174, C21orf91, C22orf39, C2orf42, C2orf68, C4orf51, C8orf33, C9orf50, CACUL1, CALM1, CALM3, CALR, CAPZA1, CARD8, CARTPT, CASC3, CBFA2T3, CBLC, CBX3, CBX4, CCDC174, CCDC43, CCDC59, CCDC6, CCDC97, CCNC, CCNG1, CCNI, CCNK, CCNL1, CCNL2, CCNT1, CCR10, CCS, CCT4, CCT7, CD59, CDC34, CDC42, CDC42EP1, CDC42EP3, CDH1, CDKAL1, CDKN1A, CDPF1, CEBPB, CEBPG, CEBPZ, CENPO, CEP20, CEP350, CEP95, CETN3, CFAP298, CHCHD2, CHCHD7, CHD2, CHEK1, CHKA, CHMP4C, CHRAC1, CHRNA4, CIB1, CITED2, CLDN7, CLIC3, CLK1, CLN5, CLPTM1, CLTC, CNBP, CNIH3, CNNM2, COA1, COA5, COA6, COG2, COG8, COMMD1, COMMD10, COPS4, COPS5, COPS6, COPZ1, COQ3, COQ5, COQ9, COX10, COX14, COX5B, CPEB4, CPNE1, CPSF2, CRADD, CRBN, CRLS1, CRY2, CSDE1, CSNK1A1, CSNK1G3, CSPP1, CSRP1, CTNNB1, CTR9, CUL2, CUL5, CUTC, CWH43, CYB5B, CYC1, CYCS, CZIB, DAB1, DARS2, DCAF12, DCAF6, DCAF8, DCBLD2, DCP1A, DCPS, DDIT3, DDIT4, DDX1, DDX31, DDX39B, DDX46, DDX5, DDX54, DDX6, DEDD, DENND1A, DEPDC5, DERL2, DET1, DHX30, DHX36, DIABLO, DIDO1, DLGAP1, DMAC2, DMKN, DMTF1, DNAJA3, DNAJC11, DNAJC3, DNAJC7, DNMT3A, DNTTIP2, DOHH, DOLK, DOT1L, DPM1, DPY30, DRC8, DSCC1, DTX3L, DUSP28, DUSP4, DUSP5, DUT, DYNC1LI2, DYNLL2, E2F3, E2F6, EAPP, ECD, ECI1, EEF1A1, EEF1AKMT2, EEF1G, EEF2, EEFSEC, EFNB1, EFR3A, EGLN1, EHD1, EHD4, EIF1, EIF2S2, EIF3A, EIF3D, EIF3E, EIF3J, EIF3L, EIF3M, EIF4A2, EIF4A3, EIF4B, EIF4G1, EIF4G2, EIF5, ELF3, ELFN1, ELL, ELL2, ELN, ELOB, ELP3, ELP4, EMC2, EMC9, EME2, EMG1, ENDOD1, ENPEP, EPC1, EPHA2, ERCC6L2, ERRFI1, ETAA1, ETFA, ETNK1, EWSR1, EXOC8, EXOSC2, EXOSC4, EXOSC8, EXT1, FAAP100, FAF2, FAM219B, FAM53C, FASTK, FBXO11, FBXO21, FBXO28, FBXO3, FDXR, FEM1C, FGF18, FHIP1B, FKBP3, FKBP5, FLNB, FLYWCH2, FMC1-LUC7L2, FNTA, FOS, FOSL1, FOXJ3, FRA10AC1, FRAS1, FSCN1, FTH1, FTL, FTSJ3, FUS, FXR1, FYRD1, G3BP1, GADD45A, GADD45B, GAK, GALNT10, GAPDH, GARIN5A, GATD3, GDAP1, GDF15, GDI2, GEMIN7, GFPT1, GGCX, GIN1, GJB7, GLDC, GLG1, GLO1, GLRX2, GLRX3, GLUL, GLYCTK, GMEB2, GNA12, GNAI2, GNAI3, GNL3, GNPAT, GNPDA2, GOPC, GORAB, GOSR1, GOT1, GPATCH2, GPATCH3, GPHN, GPN1, GPRC5A, GRAMD1B, GRIPAP1, GSS, GTF2A1, GTF2A2, GTF3C5, GTPBP2, GTPBP8, GTSF1, H1-10, H2AC12, H2AC20, H2AX, H2BC5, H3-3B, H4C5, HACD2, HADHB, HAPSTR1, HARS1, HBS1L, HEATR5A, HELZ2, HEXIM1, HEXIM2, HFM1, HIF1A, HMBOX1, HMGCL, HMGN2, HNF4G, HNRNPA0, HNRNPA1L2, HNRNPDL, HNRNPH1, HNRNPH3, HNRNPK, HNRNPM, HNRNPU, HNRNPUL2, HOXA9, HSD17B12, HSF1, HSH2D, HSP90AA1, HSP90AB1, HSPA1B, HSPA4, HSPA5, HSPA8, HSPA9, HSPD1, HUWE1, HYOU1, IARS1, IBA57, ID1, ID2, IER2, IER3, IER5, IER5L, IFI6, IFIT5, IKZF5, IMP3, INTS14, INTS5, INTS6, IPO9, IRF2BP2, IRF2BPL, ISCA1, IST1, ITFG1, ITGA1, ITGAD, ITPR1, ITPRID2, IVD, JMJD1C, JRK, JUN, KAT6A, KAT8, KCNK9, KCTD2, KCTD5, KCTD7, KDM1A, KDM2A, KDM5A, KDM5C, KEAP1, KHDRBS3, KIF11, KIF22, KIF5B, KITLG, KLF10, KLF5, KLF6, KLHL11, KLHL20, KLHL27, KMT2B, KRR1, L3HYPDH, LDB1, LDHB, LEMD3, LETMD1, LIN9, LIPH, LMAN1, LONP1, LRCH3, LRP6, LRRC37A3, LRRC41, LRRC59, LRSAM1, LSM12, LSM14A, LUZP1, MAGEF1, MAK16, MALT1, MAML1, MAN2C1, MANF, MAP1LC3B, MAP2K1, MAP2K3, MAP3K1, MAPK6, MARCHF6, MBTPS2, MCL1, MCPH1, MCU, MDH2, MED1, MED23, MED28, MEF2A, MESD, METAP2, METRNL, METTL2A, MFSD8, MIA3, MICU2, MIER1, MIX23, MKRN1, MKRN2, MKS1, MKX, MLLT10, MNAT1, MOB2, MOB4, MOCOS, MORN3, MORN4, MPDU1, MPHOSPH10, MPHOSPH9, MPI, MPLKIP, MRFAP1, MRPL1, MRPL10, MRPL16, MRPL19, MRPL20, MRPL22, MRPL27, MRPL30, MRPL32, MRPL39, MRPL49, MRPL50, MRPL51, MRPL57, MRPL58, MRPS10, MRPS14, MRPS18B, MRPS35, MRPS5, MRPS9, MRS2, MT1E, MTCH2, MTF2, MTHFD2, MTHFS, MTIF3, MTRES1, MYC, MYEOV, MYH9, MYL12A, MYLIP, MYO19, MYOM2, NABP1, NACA, NAGK, NANS, NAPRT, NARF, NAV1, NCOR1, NCSTN, NDST2, NDUFA3, NDUFA5, NDUFAF1, NDUFB11, NDUFB9, NDUFC1, NDUFS2, NDUFS3, NDUFV3, NECAP1, NECTIN3, NEK7, NELFA, NFAT5, NFU1, NGLY1, NHLRC2, NIPAL2, NME1, NME2, NMT1, NOB1, NOCT, NOL11, NOP56, NOSIP, NOTCH2, NPLOC4, NPM1, NQO2, NR4A2, NRTN, NSFL1C, NSRP1, NUFIP2, NUP133, NUP160, NUP35, NUS1, NXF1, OAZ1, OGA, OGT, ORC4, OXLD1, P4HB, PABPN1, PACSIN2, PAFAH2, PAK4, PALLD, PARK7, PARL, PCF11, PCGF2, PCIF1, PCK2, PCMTD1, PCNX1, PCNX4, PDLIM7, PDP1, PELP1, PEX7, PFDN2, PFDN5, PGGT1B, PGRMC2, PHAX, PHGDH, PHLDA1, PHRF1, PIAS2, PIGL, PIGY, PIK3R1, PIM3, PKD1L2, PKM, PLAGL2, PLEKHM3, PLEKHO2, PLK2, PLPP3, PLSCR1, PMAIP1, PMPCA, PNN, PNPLA7, PNRC2, POLA2, POLH, POLR2A, POLR2C, POLR2M, POLR3C, POMP, POR, PPIA, PPM1G, PPP1R10, PPP1R12B, PPP1R15B, PPP1R27, PPP1R8, PPP1R9B, PPP2R1B, PPP2R2A, PPP3CC, PPP4R3A, PPP6R1, PRAG1, PRDM15, PRDX1, PRKAA1, PRKCD, PRKDC, PRKN, PRMT2IP, PRPSAP2, PRRC2A, PRRC2B, PSMB5, PSMC3, PSMD14, PSMD5, PSMD8, PSMF1, PTAR1, PTCD2, PTCD3, PTDSS1, PTEN, PTGR2, PTMA, PTP4A1, PTPA, PTPN12, PTPRH, PUF60, PUM1, PUM3, PYCR3, PYGB, QRICH1, RAB10, RAB11A, RAB11FIP1, RAB17, RAB25, RAB28, RAB3B, RAB8A, RABEP1, RACK1, RAD23A, RAD23B, RALA, RALY, RANBP10, RANBP3, RAP2B, RASA1, RBBP6, RBBP8NL, RBCK1, RBM14, RBM15, RBM34, RBM39, RBM45, RBM8A, RBX1, RC3H1, RCHY1, RCN1, RCOR3, REEP5, RELB, RGS16, RGS2, RGS5, RHEBL1, RHOF, RHPN2, RIC1, RMND5B, RNF11, RNF121, RNF187, RNF34, RNF40, RNF6, RNPS1, RPAIN, RPL10, RPL10A, RPL11, RPL13, RPL14, RPL15, RPL17, RPL18, RPL18A, RPL19, RPL22L1, RPL23, RPL24, RPL26, RPL27, RPL27A, RPL28, RPL29, RPL3, RPL30, RPL31, RPL32, RPL34, RPL35, RPL35A, RPL36, RPL36A, RPL37, RPL37A, RPL38, RPL39, RPL41, RPL5, RPL6, RPL7, RPL7A, RPL7L1, RPL8, RPL9, RPLP0, RPLP1, RPP25L, RPRD2, RPS10-NUDT3, RPS11, RPS12, RPS14, RPS15, RPS15A, RPS16, RPS19, RPS2, RPS24, RPS26, RPS27, RPS27A, RPS28, RPS29, RPS3, RPS3A, RPS4X, RPS6, RPS6KB1, RPS7, RPS8, RPS9, RPSA, RPTOR, RRBP1, RRP15, RSBN1, RSF1, RSRC2, RSRP1, RTN4, RUBCN, RWDD2B, S100A11, S100A14, SAE1, SAP18, SAR1B, SART1, SART3, SBNO2, SC5D, SCAND1, SCFD1, SDE2, SDF4, SDHD, SEC16A, SEC23A, SEC24C, SEC31A, SEC61A1, SEC61G, SEC62, SELENOF, SELENOT, SELENOW, SELPLG, SENP6, SERBP1, SERINC5, SERPINB8, SERTAD2, SESN2, SET, SETD5, SETD9, SF3A3, SF3B3, SF3B4, SF3B6, SFN, SFT2D3, SFXN1, SHARPIN, SIAH1, SIGMAR1, SIK1, SIN3B, SINHCAF, SIPA1L3, SIRT4, SKI, SLC16A3, SLC16A7, SLC1A5, SLC28A2, SLC30A3, SLC30A6, SLC30A7, SLC31A1, SLC33A1, SLC35A1, SLC35A3, SLC38A1, SLC38A2, SLC39A4, SLC3A2, SLC4A1AP, SLC50A1, SLC71A1, SLC7A5, SLC9A1, SLC9A8, SLFN5, SLTM, SMARCAD1, SMDT1, SMG5, SMURF2, SNRNP27, SNRNP70, SNRPB, SNRPB2, SNX1, SNX13, SNX27, SOCS1, SON, SOWAHC, SP110, SPAG9, SPG11, SPG7, SPIN4, SPRY4, SQSTM1, SREBF1, SRI, SRP68, SRSF1, SRSF2, SRSF4, SRSF7, SS18, SSBP1, SSR4, ST7L, STARD7, STAT1, STC2, STIP1, STK17A, STK17B, STK40, STMP1, STRADA, STX12, STX6, STXBP2, SUB1, SUCLG2, SUFU, SUGT1, SUMO2, SUV39H2, SYNRG, TAB1, TACO1, TADA2A, TAF12, TAF15, TAF1D, TAF3, TAF4, TAF5, TAF6, TAMM41, TANK, TAOK3, TARS2, TASOR, TATDN3, TBC1D22A, TBCC, TBX3, TBX4, TCEA1, TCERG1, TDG, TEN1, TERF2IP, TFRC, TGIF1, TGS1, TIFA, TIMM50, TMBIM4, TMBIM6, TMED9, TMEM101, TMEM11, TMEM134, TMEM18, TMEM242, TMEM259, TMEM260, TMEM267, TMEM39A, TMEM50B, TMEM53, TMEM94, TNFRSF10D, TNFRSF12A, TNPO3, TNRC18, TNRC6C, TOB1, TOB2, TOMM5, TOMM6, TOMM7, TOP1, TOPORS, TOR1AIP1, TP53, TPD52L2, TPI1, TPM3, TPP2, TPRN, TRA2A, TRA2B, TRAPPC2L, TRAPPC6B, TRDMT1, TRIB1, TRIB3, TRIM25, TRIM27, TRIM4, TRIM52, TRIP11, TRIP4, TRIR, TRMT11, TRUB1, TSACC, TSC1, TSC22D1, TSEN15, TSLIG3B, TSPAN17, TST, TTC19, TUBA1C, TUBB3, TUBB4B, TUBGCP3, TUBGCP5, TUFT1, TXN, TXN2, TXNDC15, TXNRD2, U2SURP, UBA3, UBA52, UBAC2, UBB, UBC, UBE2D3, UBE2D4, UBE2L3, UBE2S, UBE2V1, UBE2V2, UBE2W, UBE2Z, UBE3B, UBIAD1, UBN2, UBQLN3, UBR5, UFC1, UFL1, UNC5B, UQCC1, UQCC2, UQCR10, UQCRB, USE1, USF1, USP17L10, USP21, USP36, USP40, USP47, USPL1, UTP11, VAMP4, VIRMA, VMP1, VPS13B, VPS25, VPS52, WAC, WARS2, WASF2, WDCP, WDR1, WDR11, WDR48, WDR64, WDR75, WDR82, WDR89, WDR91, WSB1, WSB2, XBP1, XPO1, XPOT, XRCC6, XTBD1, YWHAE, YWHAG, YWHAZ, ZBED5, ZBTB10, ZBTB38, ZBTB9, ZC3H6, ZCCHC10, ZCCHC2, ZCCHC3, ZCCHC4, ZDHHC17, ZFAND5, ZFP36L1, ZFTRAF1, ZFYVE26, ZKSCAN1, ZMAT2, ZNF121, ZNF143, ZNF148, ZNF174, ZNF18, ZNF2, ZNF317, ZNF414, ZNF460, ZNF469, ZNF518A, ZNF580, ZNF621, ZNF622, ZNF628, ZNF629, ZNF638, ZNF766, ZNF770, ZRANB1, ZSWIM1, ZSWIM6, ZWILCH, ZZZ3

Column: 41420_2024_2017_MOESM3_ESM.xlsx-Fig_3C_TAF2-bound_genes-Unnamed_4
Genes (1007): AARS1, AASDH, ABHD17B, ABL2, ABRAXAS2, ACAP2, ACO2, ACP2, ACSL3, ACTG1, ACTN1, ACTR3, ACTR8, ACYP2, ADAT2, ADM, ADPRS, ADSL, AFF4, AFG2B, AHNAK2, AIMP2, AKIRIN2, AKR1A1, ALG2, ALKBH3, AMD1, AMZ2, ANAPC16, ANKRD10, ANKRD13A, ANKRD13C, ANKRD17, ANKRD40, ANO6, ANP32E, ANXA3, ANXA5, API5, APLP2, APRT, ARF4, ARF6, ARHGAP29, ARHGDIA, ARID1A, ARID4B, ARL14EP, ARL5A, ARMC5, ASH2L, ASXL2, ATAD2B, ATE1, ATF4, ATF7IP2, ATG12, ATG4D, ATP1B3, ATP5MF-PTCD1, ATP5MJ, ATP6V0C, ATP6V1G1, ATP8A1, ATRN, ATXN2, ATXN7L2, AUP1, AZIN1, BAG3, BAIAP2, BCAT2, BCCIP, BCL2L11, BCL2L13, BEX2, BFAR, BLOC1S2, BLOC1S6, BLTP3B, BOLA3, BPNT2, BPTF, BRIX1, BTF3, BTG1, BTG2, BUD31, BZW2, C11orf24, C18orf21, C19orf12, C1orf174, C21orf91, C2orf42, C2orf68, C8orf33, CALM1, CALM3, CALR, CARD8, CASC3, CBLC, CBX4, CCDC174, CCDC43, CCDC59, CCDC6, CCDC97, CCNC, CCNG1, CCNI, CCNK, CCNL2, CCS, CCT4, CCT7, CD59, CDC34, CDC42, CDC42EP1, CDH1, CDKAL1, CDPF1, CEBPB, CEBPG, CEBPZ, CENPO, CEP20, CEP350, CEP95, CETN3, CFAP298, CHCHD2, CHCHD7, CHD2, CHKA, CHMP4C, CITED2, CLDN7, CLK1, CLN5, CLTC, CNBP, CNIH3, CNNM2, COA1, COA5, COA6, COG2, COG8, COMMD1, COMMD10, COPS4, COPS5, COPS6, COPZ1, COQ3, COQ5, COQ9, COX10, COX14, COX5B, CPEB4, CPNE1, CPSF2, CRADD, CRBN, CRLS1, CRY2, CSDE1, CSNK1A1, CSNK1G3, CSPP1, CSRP1, CTNNB1, CTR9, CUL2, CUTC, CYC1, CYCS, CZIB, DARS2, DCAF6, DCAF8, DCBLD2, DCP1A, DCPS, DDIT3, DDIT4, DDX1, DDX31, DDX46, DDX5, DDX54, DDX6, DEDD, DENND1A, DEPDC5, DERL2, DET1, DHX36, DIDO1, DMAC2, DMTF1, DNAJA3, DNAJC11, DNAJC3, DNAJC7, DNTTIP2, DOHH, DOLK, DOT1L, DPM1, DPY30, DSCC1, DTX3L, DUSP4, DUSP5, DUT, DYNC1LI2, DYNLL2, E2F3, E2F6, EAPP, ECD, ECI1, EEF1A1, EEF1AKMT2, EEF1G, EEF2, EEFSEC, EFNB1, EFR3A, EHD1, EHD4, EIF1, EIF2S2, EIF3A, EIF3D, EIF3E, EIF3J, EIF3L, EIF3M, EIF4A2, EIF4A3, EIF4B, EIF4G1, EIF4G2, EIF5, ELF3, ELL, ELL2, ELOB, ELP3, ELP4, EMC2, EMC9, EME2, EMG1, ENDOD1, EPHA2, ERCC6L2, ERRFI1, ETAA1, ETFA, ETNK1, EWSR1, EXOC8, EXOSC2, EXOSC4, EXOSC8, EXT1, FAF2, FAM219B, FASTK, FBXO21, FBXO28, FBXO3, FDXR, FEM1C, FHIP1B, FKBP3, FLNB, FNTA, FOS, FOSL1, FRA10AC1, FRAS1, FSCN1, FTH1, FTL, FTSJ3, FUS, FXR1, FYRD1, G3BP1, GADD45A, GADD45B, GALNT10, GAPDH, GARIN5A, GATD3, GDAP1, GDF15, GDI2, GEMIN7, GFPT1, GGCX, GIN1, GLG1, GLO1, GLRX3, GLUL, GLYCTK, GMEB2, GNAI2, GNAI3, GNL3, GNPAT, GNPDA2, GOPC, GORAB, GOSR1, GOT1, GPATCH2, GPATCH3, GPN1, GPRC5A, GRIPAP1, GSS, GTF2A2, GTF3C5, GTPBP2, GTPBP8, GTSF1, H1-10, H2AC12, H2AC20, H2AX, H2BC5, H3-3B, H4C5, HACD2, HADHB, HAPSTR1, HARS1, HBS1L, HEATR5A, HELZ2, HEXIM1, HEXIM2, HIF1A, HMBOX1, HMGCL, HMGN2, HNF4G, HNRNPA0, HNRNPA1L2, HNRNPH1, HNRNPH3, HNRNPM, HNRNPU, HNRNPUL2, HOXA9, HSD17B12, HSF1, HSP90AA1, HSPA1B, HSPA4, HSPA5, HSPA8, HSPA9, HSPD1, HYOU1, IARS1, IBA57, ID1, ID2, IER3, IER5, IER5L, IFI6, IFIT5, IMP3, INTS14, INTS5, INTS6, IPO9, IRF2BPL, ISCA1, ITFG1, ITPR1, IVD, JRK, JUN, KAT6A, KAT8, KCTD2, KCTD5, KDM1A, KDM2A, KDM5A, KDM5C, KHDRBS3, KIF11, KIF5B, KITLG, KLF10, KLF5, KLF6, KLHL11, KLHL20, KLHL27, KMT2B, KRR1, L3HYPDH, LDHB, LEMD3, LETMD1, LMAN1, LONP1, LRCH3, LRP6, LRRC37A3, LRRC41, LRRC59, LRSAM1, LSM14A, LUZP1, MAGEF1, MAK16, MALT1, MAML1, MAN2C1, MANF, MAP1LC3B, MAP2K1, MAP2K3, MAP3K1, MAPK6, MARCHF6, MBTPS2, MCL1, MCPH1, MCU, MDH2, MED1, MED23, MED28, MEF2A, MESD, METAP2, METRNL, METTL2A, MIA3, MICU2, MIX23, MKRN1, MKRN2, MKS1, MLLT10, MNAT1, MOCOS, MPDU1, MPHOSPH10, MPHOSPH9, MPI, MPLKIP, MRPL1, MRPL10, MRPL16, MRPL19, MRPL20, MRPL22, MRPL27, MRPL30, MRPL32, MRPL39, MRPL49, MRPL50, MRPL51, MRPL58, MRPS10, MRPS14, MRPS18B, MRPS35, MRPS5, MRPS9, MRS2, MT1E, MTCH2, MTF2, MTHFD2, MTHFS, MTIF3, MTRES1, MYC, MYEOV, MYL12A, MYLIP, MYO19, NABP1, NACA, NAGK, NANS, NAPRT, NARF, NCOR1, NCSTN, NDST2, NDUFA3, NDUFA5, NDUFAF1, NDUFB9, NDUFS3, NDUFV3, NECAP1, NECTIN3, NELFA, NFAT5, NFU1, NHLRC2, NME1, NMT1, NOB1, NOCT, NOL11, NOP56, NOSIP, NOTCH2, NPLOC4, NPM1, NQO2, NSRP1, NUFIP2, NUP133, NUP160, NUP35, NUS1, NXF1, OAZ1, OGA, OGT, ORC4, OXLD1, P4HB, PACSIN2, PAFAH2, PAK4, PARK7, PARL, PCF11, PCIF1, PCK2, PCMTD1, PCNX1, PCNX4, PDLIM7, PELP1, PEX7, PFDN2, PFDN5, PGGT1B, PHAX, PHGDH, PHLDA1, PHRF1, PIAS2, PIGL, PIGY, PIK3R1, PIM3, PKM, PLAGL2, PLEKHM3, PLEKHO2, PLK2, PLPP3, PLSCR1, PMAIP1, PMPCA, PNN, PNRC2, POLA2, POLH, POLR2A, POLR2C, POLR2M, POLR3C, POMP, POR, PPIA, PPM1G, PPP1R10, PPP1R12B, PPP1R15B, PPP1R8, PPP2R1B, PPP2R2A, PPP3CC, PPP4R3A, PRDM15, PRKAA1, PRKDC, PRMT2IP, PRPSAP2, PRRC2A, PSMB5, PSMC3, PSMD14, PSMD5, PSMD8, PTAR1, PTCD2, PTCD3, PTDSS1, PTEN, PTGR2, PTPA, PUF60, PUM1, PUM3, PYCR3, PYGB, QRICH1, RAB10, RAB11A, RAB11FIP1, RAB17, RAB25, RAB28, RAB8A, RABEP1, RACK1, RAD23A, RAD23B, RALA, RALY, RANBP10, RANBP3, RAP2B, RASA1, RBBP6, RBCK1, RBM14, RBM15, RBM34, RBM39, RBM45, RBM8A, RCHY1, RCOR3, REEP5, RELB, RGS16, RGS2, RGS5, RHOF, RHPN2, RIC1, RMND5B, RNF11, RNF121, RNF187, RNF34, RNF6, RNPS1, RPAIN, RPL10, RPL10A, RPL11, RPL13, RPL14, RPL15, RPL17, RPL18, RPL18A, RPL19, RPL22L1, RPL23, RPL24, RPL26, RPL27, RPL27A, RPL28, RPL29, RPL3, RPL30, RPL31, RPL32, RPL34, RPL35, RPL35A, RPL36, RPL36A, RPL37, RPL37A, RPL38, RPL39, RPL41, RPL5, RPL6, RPL7, RPL7A, RPL7L1, RPL8, RPL9, RPLP0, RPLP1, RPP25L, RPRD2, RPS10-NUDT3, RPS11, RPS12, RPS14, RPS15, RPS15A, RPS16, RPS19, RPS2, RPS24, RPS26, RPS27, RPS28, RPS29, RPS3, RPS3A, RPS4X, RPS6, RPS6KB1, RPS7, RPS8, RPS9, RPSA, RPTOR, RRBP1, RRP15, RSBN1, RSF1, RSRP1, RTN4, S100A14, SAE1, SAP18, SAR1B, SART1, SART3, SBNO2, SC5D, SCFD1, SDE2, SDF4, SDHD, SEC23A, SEC24C, SEC31A, SEC61A1, SEC61G, SEC62, SELENOT, SELENOW, SENP6, SERBP1, SERINC5, SERPINB8, SERTAD2, SESN2, SETD5, SF3A3, SF3B3, SF3B4, SF3B6, SFN, SFT2D3, SFXN1, SHARPIN, SIGMAR1, SIK1, SIN3B, SINHCAF, SLC16A7, SLC1A5, SLC30A3, SLC30A6, SLC30A7, SLC31A1, SLC33A1, SLC35A1, SLC35A3, SLC38A2, SLC39A4, SLC3A2, SLC4A1AP, SLC50A1, SLC71A1, SLC7A5, SLC9A8, SLFN5, SLTM, SMARCAD1, SMDT1, SMG5, SMURF2, SNRNP27, SNRNP70, SNRPB, SNRPB2, SNX1, SNX13, SNX27, SOCS1, SON, SOWAHC, SP110, SPAG9, SPG11, SPG7, SPRY4, SRP68, SRSF1, SRSF2, SRSF7, SS18, SSBP1, SSR4, ST7L, STARD7, STAT1, STIP1, STK17A, STK17B, STMP1, STRADA, STX12, STX6, STXBP2, SUB1, SUCLG2, SUFU, SUGT1, SUMO2, SUV39H2, SYNRG, TAB1, TACO1, TADA2A, TAF12, TAF15, TAF1D, TAF3, TAF4, TAF5, TAMM41, TAOK3, TARS2, TASOR, TATDN3, TBC1D22A, TBCC, TBX3, TCEA1, TCERG1, TDG, TEN1, TERF2IP, TFRC, TGS1, TIFA, TMBIM4, TMBIM6, TMED9, TMEM101, TMEM18, TMEM259, TMEM260, TMEM267, TMEM39A, TMEM50B, TMEM94, TNFRSF10D, TNFRSF12A, TNPO3, TOB2, TOMM5, TOMM6, TOMM7, TOP1, TOPORS, TP53, TPD52L2, TPI1, TPP2, TPRN, TRA2A, TRA2B, TRAPPC2L, TRAPPC6B, TRDMT1, TRIB1, TRIM25, TRIM27, TRIM4, TRIM52, TRIP11, TRIP4, TRIR, TRMT11, TRUB1, TSC1, TSEN15, TSLIG3B, TSPAN17, TTC19, TUBA1C, TUBB4B, TUBGCP3, TUBGCP5, TUFT1, TXN, TXN2, TXNRD2, U2SURP, UBA3, UBA52, UBAC2, UBB, UBC, UBE2D4, UBE2S, UBE2V2, UBE2W, UBE2Z, UBE3B, UBIAD1, UBN2, UBR5, UFC1, UFL1, UNC5B, UQCC1, UQCC2, UQCR10, UQCRB, USE1, USF1, USP21, USP36, USP47, USPL1, UTP11, VAMP4, VIRMA, VMP1, VPS13B, VPS25, VPS52, WAC, WARS2, WASF2, WDCP, WDR1, WDR11, WDR48, WDR75, WDR82, WDR89, WDR91, WSB1, XBP1, XPO1, XPOT, XRCC6, XTBD1, YWHAE, YWHAG, ZBED5, ZBTB9, ZC3H6, ZCCHC10, ZCCHC3, ZCCHC4, ZDHHC17, ZFAND5, ZFYVE26, ZKSCAN1, ZMAT2, ZNF121, ZNF143, ZNF148, ZNF174, ZNF18, ZNF2, ZNF317, ZNF414, ZNF460, ZNF518A, ZNF621, ZNF622, ZNF629, ZNF638, ZNF766, ZNF770, ZSWIM1, ZSWIM6, ZWILCH, ZZZ3

Column: 41420_2024_2017_MOESM3_ESM.xlsx-Fig_4H_TAF2-bound_genes-Tag_dentsity_of_TBP_ChIP-seq_signal_for_TAF2-bound_genes_in_Fig_4H
Genes (962): AARS1, AASDH, ABHD17B, ABL2, ABRAXAS2, ACAP2, ACO2, ACP2, ACSL3, ACTG1, ACTN1, ACTR3, ACTR8, ACYP2, ADAT2, ADM, ADPRS, ADSL, AFF4, AFG2B, AHNAK2, AIMP2, AKIRIN2, AKR1A1, ALG2, ALKBH3, AMD1, AMZ2, ANAPC16, ANKRD10, ANKRD13A, ANKRD13C, ANKRD17, ANKRD40, ANO6, ANP32E, ANXA3, ANXA5, API5, APLP2, APRT, ARF4, ARF6, ARHGAP29, ARHGDIA, ARID1A, ARID4B, ARL14EP, ARL5A, ARMC5, ASH2L, ASXL2, ATAD2B, ATE1, ATF4, ATF7IP2, ATG4D, ATP1B3, ATP5MF-PTCD1, ATP5MJ, ATP6V0C, ATP6V1G1, ATP8A1, ATRN, ATXN2, ATXN7L2, AUP1, AZIN1, BAG3, BAIAP2, BCAT2, BCCIP, BCL2L11, BEX2, BFAR, BLOC1S2, BLOC1S6, BLTP3B, BOLA3, BPNT2, BPTF, BRIX1, BTF3, BTG1, BTG2, BUD31, BZW2, C11orf24, C18orf21, C19orf12, C1orf174, C21orf91, C2orf42, C2orf68, C8orf33, CALM1, CALM3, CALR, CARD8, CASC3, CBLC, CBX4, CCDC174, CCDC43, CCDC59, CCDC6, CCDC97, CCNC, CCNG1, CCNI, CCNK, CCNL2, CCS, CCT4, CCT7, CD59, CDC34, CDC42, CDC42EP1, CDH1, CDKAL1, CDPF1, CEBPB, CEBPG, CEBPZ, CENPO, CEP20, CEP350, CEP95, CETN3, CFAP298, CHCHD2, CHCHD7, CHD2, CHKA, CHMP4C, CITED2, CLDN7, CLK1, CLN5, CLTC, CNBP, CNNM2, COA1, COA5, COA6, COG2, COG8, COMMD1, COMMD10, COPS4, COPS5, COPS6, COQ3, COQ5, COQ9, COX10, COX14, COX5B, CPEB4, CPNE1, CPSF2, CRADD, CRBN, CRLS1, CRY2, CSDE1, CSNK1A1, CSNK1G3, CSPP1, CSRP1, CTNNB1, CTR9, CUL2, CUTC, CYC1, CYCS, CZIB, DARS2, DCAF6, DCAF8, DCBLD2, DCP1A, DCPS, DDIT3, DDIT4, DDX1, DDX31, DDX46, DDX54, DDX6, DEDD, DEPDC5, DERL2, DET1, DHX36, DIDO1, DMAC2, DMTF1, DNAJA3, DNAJC11, DNAJC3, DNAJC7, DNTTIP2, DOHH, DOLK, DOT1L, DPM1, DPY30, DSCC1, DTX3L, DUSP4, DUSP5, DUT, DYNC1LI2, DYNLL2, E2F3, EAPP, ECD, ECI1, EEF1A1, EEF1AKMT2, EEF1G, EEF2, EEFSEC, EFNB1, EFR3A, EHD1, EHD4, EIF1, EIF2S2, EIF3A, EIF3D, EIF3E, EIF3J, EIF3L, EIF3M, EIF4A2, EIF4A3, EIF4B, EIF4G1, EIF5, ELF3, ELL, ELL2, ELOB, ELP3, ELP4, EMC2, EMC9, EME2, EMG1, ENDOD1, EPHA2, ERCC6L2, ERRFI1, ETAA1, ETNK1, EWSR1, EXOC8, EXOSC2, EXOSC4, EXOSC8, EXT1, FAF2, FAM219B, FASTK, FBXO21, FBXO28, FBXO3, FDXR, FEM1C, FHIP1B, FKBP3, FLNB, FNTA, FOS, FOSL1, FRA10AC1, FRAS1, FSCN1, FTH1, FTL, FTSJ3, FUS, FXR1, FYRD1, G3BP1, GADD45A, GADD45B, GALNT10, GAPDH, GARIN5A, GATD3, GDAP1, GDF15, GDI2, GEMIN7, GFPT1, GGCX, GIN1, GLG1, GLO1, GLRX3, GLUL, GLYCTK, GMEB2, GNAI2, GNAI3, GNL3, GNPAT, GOPC, GORAB, GOSR1, GOT1, GPATCH2, GPATCH3, GPN1, GPRC5A, GRIPAP1, GSS, GTF2A2, GTF3C5, GTPBP2, GTPBP8, GTSF1, H1-10, H2AC12, H2AC20, H2AX, H2BC5, H3-3B, H4C5, HACD2, HADHB, HAPSTR1, HARS1, HEATR5A, HELZ2, HEXIM1, HEXIM2, HIF1A, HMBOX1, HMGCL, HMGN2, HNRNPA0, HNRNPA1L2, HNRNPH1, HNRNPH3, HNRNPM, HNRNPU, HNRNPUL2, HOXA9, HSD17B12, HSF1, HSP90AA1, HSPA1B, HSPA4, HSPA5, HSPD1, HYOU1, IBA57, ID1, ID2, IER3, IER5, IER5L, IFI6, IFIT5, IMP3, INTS14, INTS5, INTS6, IPO9, IRF2BPL, ISCA1, ITFG1, ITPR1, IVD, JRK, JUN, KAT6A, KAT8, KCTD2, KCTD5, KDM1A, KDM2A, KDM5A, KDM5C, KHDRBS3, KIF11, KIF5B, KITLG, KLF10, KLF5, KLF6, KLHL11, KLHL20, KLHL27, KRR1, L3HYPDH, LDHB, LEMD3, LETMD1, LMAN1, LRCH3, LRP6, LRRC41, LRRC59, LRSAM1, LSM14A, LUZP1, MAGEF1, MAK16, MALT1, MAML1, MAN2C1, MANF, MAP1LC3B, MAP2K1, MAP2K3, MAP3K1, MAPK6, MBTPS2, MCL1, MCPH1, MDH2, MED1, MED23, MED28, MEF2A, MESD, METAP2, METRNL, METTL2A, MIA3, MICU2, MIX23, MKRN1, MKRN2, MKS1, MNAT1, MOCOS, MPDU1, MPHOSPH10, MPHOSPH9, MPI, MPLKIP, MRPL1, MRPL10, MRPL16, MRPL19, MRPL20, MRPL22, MRPL27, MRPL30, MRPL32, MRPL39, MRPL49, MRPL50, MRPL51, MRPL58, MRPS10, MRPS14, MRPS18B, MRPS35, MRPS5, MRPS9, MRS2, MT1E, MTCH2, MTF2, MTHFD2, MTHFS, MTIF3, MTRES1, MYC, MYEOV, MYL12A, MYLIP, MYO19, NABP1, NACA, NAGK, NANS, NAPRT, NARF, NCOR1, NCSTN, NDST2, NDUFA3, NDUFA5, NDUFAF1, NDUFB9, NDUFS3, NDUFV3, NECAP1, NELFA, NFAT5, NFU1, NHLRC2, NME1, NMT1, NOB1, NOCT, NOL11, NOP56, NOSIP, NOTCH2, NPLOC4, NPM1, NQO2, NSRP1, NUFIP2, NUP133, NUP160, NUP35, NUS1, NXF1, OAZ1, OGA, OGT, ORC4, OXLD1, P4HB, PACSIN2, PAFAH2, PAK4, PARK7, PARL, PCF11, PCIF1, PCK2, PCMTD1, PCNX1, PCNX4, PDLIM7, PELP1, PEX7, PFDN2, PFDN5, PGGT1B, PHAX, PHGDH, PHLDA1, PHRF1, PIAS2, PIGL, PIGY, PIK3R1, PIM3, PKM, PLAGL2, PLEKHM3, PLEKHO2, PLK2, PLPP3, PLSCR1, PMAIP1, PMPCA, PNN, PNRC2, POLA2, POLH, POLR2A, POLR2C, POLR2M, POLR3C, POMP, POR, PPIA, PPP1R10, PPP1R12B, PPP1R15B, PPP1R8, PPP2R1B, PPP2R2A, PPP3CC, PPP4R3A, PRDM15, PRKAA1, PRKDC, PRMT2IP, PRPSAP2, PRRC2A, PSMB5, PSMC3, PSMD14, PSMD5, PSMD8, PTAR1, PTCD2, PTCD3, PTDSS1, PTEN, PTGR2, PTPA, PUF60, PUM3, PYCR3, PYGB, QRICH1, RAB10, RAB11A, RAB11FIP1, RAB17, RAB25, RAB28, RAB8A, RABEP1, RAD23A, RAD23B, RALA, RALY, RANBP10, RANBP3, RAP2B, RASA1, RBBP6, RBCK1, RBM14, RBM15, RBM34, RBM39, RBM45, RBM8A, RCHY1, RCOR3, REEP5, RELB, RGS16, RGS2, RGS5, RHOF, RHPN2, RIC1, RMND5B, RNF11, RNF121, RNF187, RNF34, RNF6, RNPS1, RPAIN, RPL10, RPL10A, RPL11, RPL13, RPL14, RPL15, RPL18, RPL18A, RPL19, RPL22L1, RPL23, RPL24, RPL26, RPL27, RPL27A, RPL28, RPL29, RPL31, RPL34, RPL35, RPL35A, RPL36, RPL36A, RPL37A, RPL38, RPL41, RPL5, RPL6, RPL7, RPL7A, RPL7L1, RPL8, RPL9, RPLP0, RPLP1, RPP25L, RPRD2, RPS10-NUDT3, RPS11, RPS12, RPS14, RPS15, RPS15A, RPS16, RPS19, RPS2, RPS24, RPS26, RPS27, RPS28, RPS29, RPS3, RPS3A, RPS4X, RPS6, RPS6KB1, RPS7, RPS8, RPS9, RPSA, RPTOR, RRBP1, RRP15, RSBN1, RSF1, RSRP1, RTN4, S100A14, SAE1, SAP18, SAR1B, SART1, SART3, SBNO2, SC5D, SCFD1, SDE2, SDF4, SEC23A, SEC24C, SEC31A, SEC61A1, SEC61G, SEC62, SELENOT, SELENOW, SENP6, SERBP1, SERINC5, SERPINB8, SERTAD2, SESN2, SETD5, SF3A3, SF3B3, SF3B4, SF3B6, SFN, SFT2D3, SFXN1, SHARPIN, SIGMAR1, SIK1, SIN3B, SINHCAF, SLC1A5, SLC30A3, SLC30A6, SLC30A7, SLC31A1, SLC33A1, SLC35A1, SLC38A2, SLC39A4, SLC3A2, SLC4A1AP, SLC50A1, SLC71A1, SLC7A5, SLC9A8, SLFN5, SLTM, SMARCAD1, SMDT1, SMG5, SMURF2, SNRNP27, SNRNP70, SNRPB2, SNX1, SNX13, SNX27, SOCS1, SON, SOWAHC, SP110, SPAG9, SPG11, SPG7, SPRY4, SRP68, SRSF1, SRSF2, SRSF7, SS18, SSBP1, SSR4, ST7L, STARD7, STAT1, STK17A, STK17B, STMP1, STRADA, STX12, STX6, STXBP2, SUB1, SUCLG2, SUFU, SUGT1, SUMO2, SUV39H2, SYNRG, TAB1, TACO1, TADA2A, TAF12, TAF15, TAF1D, TAF3, TAF4, TAF5, TAMM41, TAOK3, TASOR, TATDN3, TBC1D22A, TBCC, TBX3, TCEA1, TCERG1, TDG, TEN1, TERF2IP, TFRC, TGS1, TIFA, TMBIM4, TMBIM6, TMED9, TMEM101, TMEM18, TMEM259, TMEM260, TMEM267, TMEM50B, TMEM94, TNFRSF10D, TNFRSF12A, TNPO3, TOB2, TOMM5, TOMM6, TOMM7, TOP1, TOPORS, TPD52L2, TPI1, TPP2, TPRN, TRA2A, TRA2B, TRAPPC2L, TRAPPC6B, TRDMT1, TRIB1, TRIM25, TRIM27, TRIM4, TRIM52, TRIP11, TRIP4, TRIR, TRMT11, TRUB1, TSC1, TSEN15, TSLIG3B, TSPAN17, TUBA1C, TUBB4B, TUBGCP3, TUBGCP5, TUFT1, TXN, TXN2, TXNRD2, U2SURP, UBA3, UBA52, UBAC2, UBB, UBC, UBE2D4, UBE2S, UBE2V2, UBE2Z, UBE3B, UBIAD1, UBN2, UBR5, UFC1, UFL1, UNC5B, UQCC1, UQCC2, UQCR10, UQCRB, USE1, USF1, USP21, USP36, USP47, USPL1, UTP11, VAMP4, VIRMA, VMP1, VPS13B, VPS25, VPS52, WAC, WARS2, WASF2, WDCP, WDR11, WDR48, WDR75, WDR89, WDR91, WSB1, XBP1, XPO1, XPOT, XRCC6, XTBD1, YWHAE, YWHAG, ZBED5, ZBTB9, ZC3H6, ZCCHC10, ZCCHC3, ZCCHC4, ZDHHC17, ZFAND5, ZFYVE26, ZKSCAN1, ZMAT2, ZNF121, ZNF143, ZNF148, ZNF174, ZNF18, ZNF2, ZNF317, ZNF414, ZNF621, ZNF622, ZNF629, ZNF638, ZNF766, ZNF770, ZSWIM1, ZSWIM6, ZWILCH, ZZZ3
